Paper: PMC10967576
Source: Rummagene, which extracts columns of genes from supplementary tables. Genes are given as human symbols even where the study used another organism, and not in the table's order.

Column: animals-14-00933.nxml-Table_7-Diets; animals-14-00933.nxml-Table_8-Test_Diets
Genes (6): UBA7 CENPX DIO2 MAB21L3 ACKR2 DIO3
